Gene lists read by software from the paper's tables and supplementary files (Rummagene). Names were converted to human gene symbols, whatever the organism studied; row order is not kept.

Genes (155): RAB37, CYP2E1, KCNQ5, GNAS, MGAT3, BNC1, INA, TRPC6, ADAMTS2, KCNQ3, PLPPR4, CD34, AJAP1, DZIP1, SCUBE1, WNT2, TWIST1, NDRG4, KCNT2, RELN, KCNA3, H4C7, LHX5, COL1A2, CACNA1A, FEZF2, GRIN2A, ZNF471, LRAT, MYOD1, ZNF540, ODAD2, ZNF256, WT1, NKX3-2, B3GAT1, PTGER3, EPHA5, ADAMTS18, CBS, HBQ1, RXRG, ADRA1A, ESR1, ZNF304, ZFP82, FBXO39, ELAVL3, ZNF132, TNNI3, ALX4, ADCY4, MYO3A, WIF1, MGMT, RXFP3, SOX17, EPHA7, NETO1, SLC18A3, DYNLT5, PTPRR, SLITRK5, AKAP12, HPSE2, ADGRA2, GSC2, LIG4, GDNF, LRRC3B, RB1, SPHKAP, MICU3, CD8A, TRPC4, IRF4, SLC17A6, FOXD3, JPH4, TBX20, SYT6, DKK2, CD79B, SPAG6, LHCGR, KCNA4, COL6A2, CNTNAP2, PEX5L, GATA5, SNX32, ST8SIA4, GALR1, BARHL2, CYP7B1, GRIK3, FLRT2, GAS7, PCDHAC1, HOXD12, KCNA1, SPTSSB, OTX2, PDE1C, HOXD10, COLEC12, FZD2, C6orf118, RSPO2, CHL1, TFAP2B, CNTN1, PRDM14, IRX4, GATA4, NEFM, COL5A1, NEUROG3, BTG4, RSPO3, DNAI1, SPDYA, DTX1, NTM, PAX7, ZNF667, MMP2, VIPR2, RARRES2, IZUMO1, LAMA2, TMEFF2, ASPNAT, HYDIN, PHOX2A, PTPRN, RBP1, LAMA1, NEUROD1, ALDH1A3, RYR2, GRIK1, MAMDC2, EVC2, NINL, DPYSL4, FAM43B, ANKRD45, SYT9, NELL1, IGFBP7, NID2, CTSF, ZNF671, EPHA10
Column: ctg201659x2.xlsx-Table_S3_174_DML-Unnamed_2
Caption: Click here for additional data file

Genes (17): SERPINB12, TMPRSS11F, MRPL20, CSAD, SMIM14, TM4SF19, CNGB3, CTH, ATP6V1G3, CD1B, KLHDC7A, LRP6, ANKRD12, DPH5, ACAT2, ITIH4, LCE1F
Column: ctg201659x2.xlsx-Table_S4_18_DML-Unnamed_1
Caption: Click here for additional data file

Genes (5): MLH1, POMC, APC, AIM2, ADHFE1
Column: ctg201659x2.xlsx-Table_S9_Pyrosequencing-Unnamed_1
Caption: Click here for additional data file

Genes (17): SOX17, CHL1, MAMDC2, TWIST1, TRPC6, ZNF671, TNNI3, ANKRD45, WIF1, NEUROD1, RYR2, INA, NDRG4, SNX32, EPHA5, ALDH1A3, HYDIN
Column: ctg201659x2.xlsx-Table_S10_Candidate_markers-Unnamed_1
Caption: Click here for additional data file

Paper: PMC5288582
